Paper: PMC10806268 (part 9 of 167)
Source: Rummagene, which extracts columns of genes from supplementary tables. Genes are given as human symbols even where the study used another organism, and not in the table's order.

Column: mmc5.xlsx-h_all_v2022_1_Hs_symbols-Unnamed_71
Genes (2311): A2M, AAK1, AASDHPPT, ABCA12, ABCA3, ABCA5, ABCA8, ABCB1, ABCB7, ABCB9, ABCC6, ABCD4, ABHD2, ABHD3, ABL1, ACADL, ACAT2, ACD, ACE2, ACER3, ACHE, ACOT1, ACOT12, ACOT4, ACP4, ACSBG2, ACSL5, ACSL6, ACSM5, ACTB, ACTG1, ACTN2, ACTN3, ACVR1, ACVR1C, ACVR2A, ACY1, ADAM17, ADAMTS9, ADCY1, ADCY3, ADCY4, ADCY8, ADCY9, ADCYAP1R1, ADD3, ADGRF5, ADGRV1, ADIPOQ, ADIPOR1, ADM, ADORA1, ADORA2A, ADPRHL1, ADRA1A, ADRA1B, ADRA2B, ADRA2C, ADSS1, ADTRP, AGO4, AGT, AGTR1, AGTR2, AGXT2, AHI1, AIFM1, AIRE, AKAP13, AKAP6, AKAP8L, AKIP1, AKR1B1, AKR1C1, AKR1C3, AKT1, AKT2, AKT3, ALB, ALCAM, ALDH1A2, ALDH1L2, ALDOA, ALDOC, ALG12, ALK, ALKAL2, ALKBH4, ALKBH8, ALOX15, ALOX15B, ALPL, ALPP, AMACR, AMBP, AMBRA1, AMELX, ANAPC10, ANAPC11, ANAPC4, ANGPT1, ANGPTL3, ANK1, ANK3, ANKH, ANKRD1, ANKRD27, ANKRD6, ANO10, ANO2, ANO6, ANOS1, ANXA1, ANXA2, AP1G1, AP2B1, AP2M1, AP3B1, AP3D1, AP3S1, AP4E1, APC, APCS, APLN, APOA1, APOB, APOBEC3C, APOBEC3F, APOC3, APOE, APOH, APP, APPL2, AQP11, AQP4, AQP5, ARAP1, ARAP3, ARB2A, ARC, AREG, ARFGEF1, ARFGEF2, ARG2, ARHGAP11B, ARHGAP35, ARHGAP4, ARHGAP42, ARHGDIG, ARHGEF12, ARHGEF6, ARHGEF7, ARID2, ARMC9, ARRB1, ARRB2, ARSB, ARTN, ASAH1, ASB1, ASH2L, ASPA, ASPSCR1, ATAD2, ATAD5, ATF4, ATF6, ATF7, ATG4D, ATM, ATOH7, ATP11B, ATP13A2, ATP1A2, ATP1B1, ATP23, ATP2C1, ATP5F1A, ATP5F1B, ATP5IF1, ATP6V0A1, ATP6V1B1, ATP7A, ATPSCKMT, AUH, AUP1, AURKA, AURKAIP1, AURKB, AVPR1B, AXIN2, AXL, AZGP1, B3GAT3, B4GALT5, B9D1, BAG3, BAG6, BAIAP2L2, BARD1, BAX, BBS1, BBS4, BCAS3, BCHE, BCL2, BCL2L1, BCL6, BCL7C, BDKRB2, BDNF, BECN1, BEST4, BICDL1, BID, BIN1, BLK, BLM, BLOC1S6, BLZF1, BMAL1, BMP2, BMP2K, BMP4, BMP6, BMP7, BMPR1A, BNIP3, BOD1L1, BRAF, BRCA2, BRD8, BRF2, BRIP1, BSN, BST2, BTBD7, BTG2, BTK, BUD31, C1GALT1C1L, C1QA, C1QBP, C1QC, C1QTNF3, C2CD3, C3, C5AR1, C5AR2, C6orf89, CA9, CAB39, CACNA1C, CACNG7, CACTIN, CACYBP, CAD, CALM1, CALM2, CALM3, CALML6, CAMK2B, CAMK2D, CAMK2N2, CAMSAP1, CAMSAP2, CAP1, CAPN2, CAPRIN2, CAPZA2, CARD11, CASP2, CASP3, CASP5, CASP7, CASQ1, CASS4, CAV1, CAVIN2, CBL, CBLB, CBLN2, CBX5, CCDC63, CCDC88B, CCL11, CCL14, CCL16, CCL2, CCL21, CCL26, CCL27, CCL3, CCN2, CCN4, CCNB1IP1, CCNB2, CCND1, CCNE1, CCR7, CCR9, CCT2, CCT4, CCT6A, CD160, CD177, CD1B, CD2, CD22, CD247, CD274, CD28, CD2AP, CD300A, CD300LF, CD36, CD46, CD47, CD59, CD74, CD80, CD83, CD86, CD9, CDA, CDC42BPA, CDC50B, CDC73, CDH13, CDH18, CDH20, CDK13, CDK2, CDK5RAP1, CDK5RAP2, CDKN1B, CDX2, CDX4, CEACAM1, CEBPA, CEBPB, CEBPD, CEBPG, CELSR1, CENPE, CENPS, CEP128, CEP135, CEP43, CERK, CETN2, CFAP157, CFAP46, CFAP54, CFAP97D1, CFHR2, CFL1, CFLAR, CFTR, CGB2, CHADL, CHCHD1, CHD1L, CHD3, CHD7, CHGA, CHKA, CHKB, CHMP2B, CHMP3, CHMP4A, CHMP4B, CHMP6, CHN1, CHP1, CHRM1, CHRM2, CHST11, CHST6, CHUK, CIB1, CLASP2, CLASRP, CLCN3, CLCN4, CLDN18, CLDN2, CLDN22, CLDN23, CLDN5, CLDN6, CLDN8, CLEC4D, CLEC4F, CLEC4G, CLEC5A, CLIC6, CLIP1, CLNK, CLOCK, CLRN1, CLTC, CLTCL1, CLVS2, CLXN, CMA1, CNGA4, CNMD, CNNM4, CNOT1, CNP, CNPY3, CNR2, CNTN1, CNTNAP1, CNTRL, COA6, COG5, COL11A2, COL1A1, COL1A2, COL24A1, COL3A1, COL4A3, COL4A4, COL4A5, COLEC11, COMP, COQ10A, CORIN, CORO1A, COX17, COX4I1, COX4I2, COX7A1, COX7A2L, COX8C, CPA6, CPEB3, CPLX2, CPNE3, CPNE8, CPS1, CPSF3, CPT1C, CPXM2, CRABP2, CRADD, CREBRF, CRHBP, CRHR1, CRIM1, CRKL, CRNN, CRY1, CRYBA1, CSF1R, CSF3R, CSGALNACT1, CSH2, CSHL1, CSNK1A1L, CSNK1E, CSNK2B, CSPG4, CSPG5, CST5, CST7, CST9, CTBP2, CTCFL, CTDSPL2, CTLA4, CTNNA1, CTNNA3, CTNNB1, CTRB1, CTSD, CTSH, CTSS, CUEDC2, CUL1, CUL3, CUL9, CUX2, CX3CR1, CXCL14, CXCL3, CXCL6, CXCR1, CXCR2, CXCR4, CYBA, CYC1, CYCS, CYFIP2, CYP11B1, CYP1A1, CYP1A2, CYP26B1, CYP26C1, CYP27B1, CYP27C1, CYP2D6, CYP2F1, CYP2S1, CYP2U1, CYP4X1, CYP51A1, CYSLTR1, DAB2, DAPK3, DAZ1, DBF4, DBH, DBN1, DCTN2, DCTN3, DCTN6, DDB2, DDRGK1, DDT, DDX19B, DDX20, DDX3X, DDX5, DECR1, DEFA1, DEFB1, DEFB132, DEGS2, DENND1B, DGKQ, DGUOK, DHCR7, DHFR, DHH, DHRS3, DHRS7B, DHX57, DHX9, DIAPH1, DIAPH3, DIRAS3, DIS3, DISP1, DIXDC1, DKK1, DKKL1, DLC1, DLG1, DLG2, DLG4, DLST, DLX6, DMC1, DMPK, DMTN, DNAI1, DNAJA1, DNAJB14, DNAJC27, DNAJC3, DNASE2, DND1, DNM2, DNM3, DOK7, DONSON, DPH3, DPY19L1, DPYSL5, DRD3, DRD5, DSE, DSP, DSTN, DTNBP1, DTX2, DTYMK, DUOX2, DUOXA1, DUS1L, DUSP1, DUSP10, DUSP12, DUSP28, DVL1, DVL3, DYNC1H1, DYNC1I1, DYNC2I1, E2F4, E2F7, EARS2, ECPAS, ECT2, EDN1, EDNRA, EEF1A1, EEF1A2, EEF1D, EEF2K, EEF2KMT, EFNB1, EFNB3, EGF, EGFR, EGLN2, EGLN3, EGR1, EGR4, EHMT2, EIF2AK2, EIF3C, EIF3G, EIF4A2, ELANE, ELAVL4, ELL3, ELOB, ELOVL2, ELP4, EME2, EMILIN1, EMP2, EMX1, ENKUR, ENO1, ENO2, ENO4, ENOX1, ENTPD8, EOMES, EP300, EPB41L5, EPB42, EPGN, EPHA2, EPHA4, EPHA8, EPHB1, EPHB4, EPHB6, EPHX2, EPO, EPPIN, EPRS1, EPS8, ERBB3, ERBIN, ERC2, ERCC3, ERCC8, ERFE, ERN2, ERRFI1, ESAM, ESR2, ETFBKMT, ETFDH, ETV3, EXOC5, EXOC7, EXOSC1, EXOSC3, EXOSC8, EXT1, EXT2, EYA2, EZH2, EZHIP, F2R, F7, FAAH, FABP1, FABP2, FABP4, FADD, FADS1, FAM110A, FAM135A, FAM53A, FANCG, FANCI, FANCL, FAR1, FARSA, FASTKD2, FAU, FBN1, FBP1, FBXL22, FBXL4, FBXL6, FBXO45, FBXO5, FBXO7, FBXW7, FCER2, FCGR2B, FCGR2C, FCGR3A, FCHSD2, FCN1, FCN2, FER, FERMT1, FERMT2, FEZF1, FFAR1, FFAR3, FGB, FGD5, FGF10, FGF13, FGF16, FGF2, FGF4, FGFR2, FGFRL1, FGG, FH, FITM1, FKBP1B, FKBP8, FLCN, FLII, FLNA, FLOT2, FLT4, FMN2, FMO1, FMR1, FN1, FOLR1, FOS, FOSL1, FOXB1, FOXC1, FOXC2, FOXF2, FOXH1, FOXM1, FOXO1, FOXO4, FOXP3, FREM1, FRG1, FRMD7, FRS3, FTSJ3, FUT4, FUT7, FUZ, FXYD3, FZD10, FZD2, FZD4, FZD5, FZD8, FZR1, G6PD, GABRA1, GAD2, GADD45A, GAPDH, GAPDHS, GATA3, GATA4, GATA6, GBP4, GBP6, GCKR, GCNT2, GDNF, GDPD2, GFI1, GGT7, GHR, GHRHR, GHRL, GIGYF2, GIPR, GJC2, GK2, GLA, GLDC, GLI3, GLMN, GLP1R, GLRA3, GLRX, GLS2, GLUL, GNAI3, GNB1, GNB2, GNB3, GNG11, GNG4, GNG5, GNL3, GNMT, GNRH1, GNRH2, GNS, GOLGA2, GOLGA7, GOLGA8T, GOLPH3, GOPC, GPAM, GPC3, GPC4, GPD1, GPER1, GPHB5, GPI, GPLD1, GPM6A, GPM6B, GPR137, GPR137B, GPR151, GPR18, GPR55, GPSM2, GRAMD1A, GRAMD1B, GRB2, GREM1, GRHL3, GRHPR, GRID1, GRIK2, GRIN2D, GRM4, GRM6, GRN, GRP, GRPEL1, GSC, GSK3A, GSK3B, GSTM2, GSTP1, GTF2B, GUCA2A, GUCA2B, GUCY1A1, GUCY2F, GZMA, H2AB1, H2AC12, H2AC20, H2AC6, H2AJ, H2AX, H2AZ2, H2BC12, H2BC14, H2BC15, H2BC17, H2BC26, H2BC3, H2BC4, H2BC5, H2BC6, H2BC8, H2BC9, H3C1, H3C10, H3C15, H3C2, H3C4, H3C6, H3C7, H4C1, H4C11, H4C12, H4C13, H4C3, H4C5, H4C8, HACL2, HAMP, HAO1, HAP1, HAVCR2, HAX1, HBB, HCFC1, HCK, HCLS1, HCN1, HDAC1, HDAC2, HDAC4, HECTD1, HECW2, HELB, HEMK1, HES5, HEXB, HFE, HGS, HHEX, HINT2, HIP1, HK1, HK2, HLA-DQB1, HLA-DRA, HLA-DRB1, HLA-DRB4, HLA-E, HLA-F, HMCES, HMG20B, HMGA2, HMGB2, HMGCS2, HNF1A, HNF4A, HNRNPA0, HNRNPA1, HNRNPK, HOXA11, HOXA5, HOXB1, HPCA, HPN, HPS5, HRAS, HRG, HRH4, HRK, HS3ST5, HSD17B13, HSD17B3, HSD17B4, HSF1, HSF4, HSP90AA1, HSP90AB1, HSPA1A, HSPA1B, HSPA5, HSPA6, HSPA8, HSPA9, HSPD1, HSPG2, HTR2A, HTR2B, HTT, HVCN1, HYAL1, HYAL3, HYOU1, IARS1, IDH1, IDS, IFI6, IFIH1, IFIT1, IFIT5, IFNA10, IFNA14, IFNA4, IFNAR2, IFNB1, IFNG, IFNK, IFRD1, IFT140, IFT172, IFT43, IFT52, IFT54, IFT57, IFTAP, IGF2, IGF2BP1, IGF2BP2, IGFBP5, IGLL1, IHH, IKBKB, IL10, IL10RA, IL11RA, IL12A, IL12RB1, IL13, IL17F, IL18, IL1A, IL1B, IL1R1, IL1RAP, IL1RAPL1, IL1RAPL2, IL1RN, IL20RA, IL20RB, IL21R, IL23A, IL27, IL2RB, IL2RG, IL31RA, IL4, IL4I1, IL4R, IL5, IL6, IL6ST, IL7R, IL9, ILKAP, IMPG2, INAVA, INHA, INHBA, INO80D, INPP5D, INPP5E, INPP5F, INPP5K, INS, IPO7, IQCB1, IQCF6, IRAK3, IRAK4, IRF1, IRF6, IRF7, IRS2, ISG20, ISL1, ISLR2, ITGA1, ITGA10, ITGA2, ITGA3, ITGAD, ITGB1, ITGB2, ITGB3, ITGB5, ITGB8, ITPKB, ITPR1, ITPR2, ITPR3, ITPRIP, ITSN1, IZUMO1, IZUMO1R, JAK2, JAML, JCAD, JMJD6, JPH4, JUN, JUP, KANK3, KANSL3, KAT2A, KAT2B, KAT5, KAZN, KCNA1, KCNAB1, KCNB1, KCNC1, KCNC3, KCND3, KCNE1, KCNE2, KCNE4, KCNE5, KCNH1, KCNJ11, KCNJ14, KCNJ15, KCNJ2, KCNJ4, KCNK4, KCNMB1, KCNQ1, KCNQ4, KCNS2, KCTD13, KDF1, KDM1A, KDM4B, KDM4D, KDR, KIF11, KIF19, KIF24, KIF2A, KIF2C, KIF5C, KIF6, KIRREL3, KLF1, KLF18, KLF4, KLF8, KLHL24, KLHL4, KLK10, KLK5, KLK8, KLRC1, KMT2A, KMT2E, KMT5B, KPNA2, KPNB1, KRT15, KRT18, KRT19, KRT73, KRTAP19-3, KRTAP4-11, L1CAM, LACC1, LAG3, LAMA4, LAMC3, LAMP1, LAMTOR4, LAT2, LCAT, LCE3C, LDAH, LDHA, LDLR, LEFTY1, LEO1, LEP, LETM1, LGALS3, LGR6, LHX9, LILRA4, LIM2, LIME1, LIMK1, LIMS1, LIN7B, LIN7C, LIPA, LLGL1, LMAN1, LMNA, LPA, LPIN1, LPL, LPO, LRFN4, LRGUK, LRP1, LRP4, LRRC8B, LRRC8E, LRRN1, LRRN2, LRRTM1, LRRTM4, LSM10, LTA, LTAP1, LTB4R, LTK, LXN, LYN, LYPD1, MACF1, MACROH2A2, MAG, MAGI2, MAN1A1, MAP1B, MAP2, MAP2K1, MAP2K2, MAP2K5, MAP2K7, MAP3K4, MAP3K5, MAP3K7, MAPK1, MAPK13, MAPK14, MAPK3, MAPK7, MAPK8, MAPK8IP2, MAPK9, MARCKS, MATK, MCCC2, MCF2L, MCM3, MCRIP1, MDM2, MECP2, MED1, MED13L, MED22, MED24, MED27, MEF2C, MEN1, MESP2, MET, METAP1D, METTL16, METTL21C, METTL2A, MFGE8, MGAM, MGAT1, MGAT2, MGAT4D, MGLL, MGST1, MICAL1, MICAL2, MIF, MILR1, MIS18A, MLC1, MLEC, MLH1, MLH3, MLNR, MMP14, MMP2, MMP9, MMRN2, MNS1, MOB1A, MOB3C, MOV10, MOV10L1, MPPE1, MPV17, MRPL10, MRPL20, MRPL37, MRPL38, MRPL39, MRPL46, MRPS30, MRPS35, MRPS5, MSI2, MSN, MSTN, MT-CO3, MT-ND4L, MT-ND6, MT1H, MTA3, MTERF4, MTG1, MTHFR, MTIF2, MTOR, MTRR, MTX2, MUC17, MUS81, MVB12A, MVB12B, MYH10, MYH14, MYL2, MYL6B, MYO16, MYO19, MYO1C, MYO1E, MYO1H, MYO6, MYOCD, MYSM1, MZT2A, NAA15, NAA25, NACA2, NACC2, NAIP, NANOS1, NAV2, NBN, NCAM1, NCF1, NCK1, NCK2, NCKAP1L, NCOA7, NCOR1, NCSTN, NDUFA11, NDUFA13, NDUFA6, NDUFAF2, NDUFB1, NDUFB4, NDUFC2, NDUFS2, NDUFS4, NDUFV1, NECAB2, NECTIN2, NECTIN3, NEDD4, NEFL, NEIL3, NEK10, NEK2, NELFB, NELFE, NEUROD2, NFAT5, NFATC2, NFE2L2, NFIL3, NFYA, NHLRC3, NID1, NID2, NIFK, NINL, NISCH, NKX2-1, NKX2-3, NKX2-5, NKX3-2, NKX6-1, NLGN4Y, NLRC3, NLRP10, NLRP13, NLRP2B, NLRP3, NLRP6, NMT1, NMU, NNMT, NOC2L, NOD1, NOD2, NOG, NOL3, NOLC1, NOP14, NOS2, NOS3, NOTCH1, NOTCH2, NOTUM, NOX1, NPFFR2, NPHP4, NPPB, NPPC, NPR1, NPR3, NR1H2, NR2E1, NR2F2, NR3C1, NR3C2, NR4A3, NR5A1, NRAP, NRAS, NRCAM, NRG2, NRG4, NSD2, NSG1, NSMCE1, NSMCE3, NT5C3B, NT5E, NTM, NUDT12, NUDT18, NUDT9, NUF2, NUP107, NUP133, NUP35, NUP62, NUP98, NUPR1, NXT2, OAT, OAZ3, OBSL1, OGDH, OGN, OGT, OLFM4, ONECUT1, OPA1, OPALIN, OPN1MW, OPN5, OPRK1, OPRL1, OPRM1, OR10T2, OR11H4, OR11H6, OR13C8, OR1L3, OR1L8, OR2A14, OR2F2, OR51E1, OR5B3, OR5M9, ORC1, ORM1, ORMDL2, OSBPL10, OSBPL6, OSGIN1, OSM, OSTN, OTC, OTOP1, OTUB1, OVOL2, OXR1, OXT, P2RX1, P2RX4, P2RX7, P2RY1, P3H2, P3H4, P4HA2, PABPC1, PACSIN1, PACSIN2, PACSIN3, PADI6, PAF1, PAK1, PAM, PANX1, PAPPA2, PARD3, PARK7, PARP1, PARP9, PARVA, PATL1, PATL2, PAX2, PBRM1, PBX1, PCARE, PCBP2, PCID2, PCLO, PCM1, PCNA, PCSK5, PCSK6, PDC, PDCD10, PDCD4, PDCD5, PDE2A, PDGFA, PDGFB, PDGFRA, PDGFRB, PDHA1, PDIA2, PDIA4, PDK2, PDPK1, PDPN, PDSS1, PDZD8, PECAM1, PEF1, PENK, PER2, PEX13, PFKFB2, PFKL, PFKP, PFN1, PFN4, PGAM1, PGC, PGR, PGRMC1, PHB1, PHB2, PHC2, PHKG2, PI16, PI4KB, PIBF1, PICALM, PIGF, PIGH, PIGL, PIK3C3, PIK3CA, PIK3CD, PIK3CG, PIK3R1, PIK3R2, PIK3R3, PIM3, PIN1, PIP4K2A, PIP4P1, PIP5K1A, PKD1, PKD2, PKD2L1, PKDCC, PKIB, PKLR, PKN1, PKP3, PLA2G3, PLAC8, PLB1, PLBD2, PLCB4, PLCE1, PLCG1, PLCG2, PLD2, PLEC, PLEKHA4, PLEKHA8, PLG, PLGLB2, PLK1, PLPPR5, PLRG1, PLS1, PLSCR5, PM20D1, PMCH, PMF1, PMP22, PNLDC1, PNLIPRP2, POF1B, POFUT2, POFUT4, POLG2, POLH, POLR1A, POLR1G, POLR2F, POLR2G, POLR2H, POLR2I, POLR2K, POLR3A, POLR3E, POM121, POM121L12, POMT1, POPDC1, PPARA, PPARG, PPARGC1A, PPP1CA, PPP1CB, PPP1CC, PPP1R12A, PPP1R13L, PPP1R15B, PPP1R2, PPP1R9A, PPP1R9B, PPP2CA, PPP2CB, PPP2R1A, PPP2R5C, PPP3CA, PPP3CB, PPP3R1, PPP4R3B, PPP6R3, PRDX1, PRDX2, PRICKLE2, PRKACA, PRKACB, PRKAG1, PRKAG2, PRKCA, PRKCB, PRKCE, PRKCG, PRKCZ, PRKDC, PRKG1, PRKG2, PRLH, PRLR, PRMT1, PRMT2, PRNP, PRORP, PROX1, PRPF19, PRPH2, PRSS12, PSEN1, PSENEN, PSMA1, PSMA2, PSMA5, PSMA8, PSMB10, PSMB2, PSMB5, PSMB8, PSMB9, PSMC3, PSMD1, PSMD10, PSMD12, PSMD13, PSMD14, PSMD2, PSMD3, PSMD4, PSMD6, PSME2, PSME3, PSMF1, PSPC1, PSTPIP1, PTAFR, PTEN, PTF1A, PTGDR, PTGER2, PTGES3, PTGFR, PTGS2, PTH2R, PTK2B, PTPN11, PTPN2, PTPN22, PTPN3, PTPN6, PTPRC, PTPRJ, PTPRK, PUM2, PUS10, PUS7, PVR, PXYLP1, PYCARD, PYCR1, PYCR3, PYDC1, PYDC5, PYGL, PYGM, PYGO2, PYHIN1, RAB10, RAB11FIP5, RAB12, RAB1B, RAB26, RAB27A, RAB27B, RAB2B, RAB3A, RAB3IP, RAB7A, RAB8A, RAB8B, RAB9B, RABGEF1, RABL2B, RAC1, RAC2, RAC3, RACK1, RAD18, RAD23A, RAD54B, RAD9A, RAF1, RAG2, RALBP1, RANBP17, RANGRF, RAP1GAP2, RAP2A, RAPGEF1, RAPGEF2, RAPGEF4, RARA, RASGRP3, RBBP4, RBBP8, RBM22, RBM25, RBM38, RBMX, RBMXL1, RBP4, RBPJ, RCC1, RCC2, RDH11, RELA, RELB, RELN, RETSAT, RFC3, RFLNB, RFWD3, RGMA, RGPD3, RGS14, RGS2, RHBDD2, RHNO1, RHOA, RHOBTB1, RHOV, RIC1, RIC8A, RICTOR, RIN2, RIOK3, RIOX2, RIPK2, RIPK3, RMI2, RNASE13, RNASE3, RNASEH1, RND1, RNF125, RNF139, RNF149, RNF168, RNF187, RNF19B, RNF2, RNF207, ROCK1, ROR2, RORB, RP1L1, RPA1, RPA2, RPGRIP1L, RPL10, RPL13A, RPL18A, RPL24, RPL26, RPL29, RPL30, RPL36, RPL36AL, RPL38, RPL7A, RPL9, RPLP1, RPS15A, RPS3, RPS6, RPS6KA3, RRAS2, RRN3, RRP8, RSF1, RTEL1, RTKN, RTN4, RUNX1, RUVBL1, RUVBL2, RWDD1, RXFP2, RYR2, RYR3, S100A10, S100A11, S100A12, S100A9, S100B, S1PR3, SACK1D, SACM1L, SAMD14, SAMTOR, SAP30BP, SAR1B, SASH3, SCARB1, SCARB2, SCCPDH, SCO2, SCP2, SCRIB, SCYGR10, SDC3, SDC4, SDF4, SDHD, SEC11A, SEC13, SEC14L2, SEC23B, SEC24D, SECISBP2, SEH1L, SELENOM, SELENOS, SEMA3A, SEMA4C, SEMA6C, SEMA7A, SENP6, SEPTIN12, SEPTIN14, SERPINA12, SERPINE1, SERPINE2, SERPINF1, SESN1, SESN2, SETD2, SETD3, SETMAR, SF3A1, SF3B1, SFRP1, SFXN2, SFXN4, SGCA, SGMS1, SGSM1, SH2B2, SH3BP1, SH3BP2, SH3GLB1, SH3RF3, SHANK1, SHANK3, SHH, SHOX2, SHPRH, SIGLEC15, SIPA1, SIRT2, SIRT4, SIRT6, SIRT7, SIX1, SKI, SLA, SLC10A2, SLC10A6, SLC11A1, SLC12A3, SLC13A5, SLC16A2, SLC17A8, SLC19A1, SLC1A1, SLC1A7, SLC22A5, SLC22A9, SLC24A2, SLC25A2, SLC25A22, SLC25A29, SLC25A5, SLC26A2, SLC26A3, SLC26A6, SLC26A8, SLC27A1, SLC27A4, SLC28A3, SLC2A10, SLC2A4, SLC2A6, SLC30A1, SLC30A8, SLC31A1, SLC34A2, SLC35G1, SLC38A1, SLC38A9, SLC39A14, SLC39A8, SLC3A1, SLC43A3, SLC44A3, SLC45A3, SLC47A2, SLC4A5, SLC4A9, SLC51B, SLC52A3, SLC6A12, SLC6A4, SLC6A5, SLC6A9, SLC7A4, SLC8A1, SLC9A4, SLC9A5, SLC9B2, SMAD3, SMAD4, SMAD5, SMAD6, SMAD7, SMARCA4, SMARCAL1, SMARCD1, SMARCE1, SMC6, SMCR8, SMG6, SMO, SMPDL3A, SMURF1, SNAI1, SNAI2, SNAP91, SNCA, SNF8, SNPH, SNRNP25, SNRPB2, SNRPD2, SNRPD3, SNRPG, SNX1, SNX12, SNX30, SNX31, SNX4, SOCS3, SOCS5, SOX1, SOX17, SOX18, SOX2, SOX30, SOX4, SP1, SPACA3, SPACA5, SPACA9, SPC24, SPC25, SPDYA, SPG7, SPHK1, SPICE1, SPIDR, SPINK5, SPINT2, SPON1, SPRR1B, SPTB, SPTBN4, SPTBN5, SPTLC3, SQLE, SRC, SREBF2, SRPX2, SRSF7, SSR2, ST3GAL2, ST3GAL3, ST3GAL4, STAG1, STARD3, STARD8, STAT3, STAT5B, STATH, STC1, STK3, STK39, STK4, STN1, STX17, STX1A, STXBP1, STXBP3, STXBP5, STYXL1, SUCLG1, SUCNR1, SUDS3, SULT1A4, SULT2B1, SUMO1, SUMO2, SUN1, SUPT5H, SUV39H1, SYAP1, SYBU, SYCE2, SYCP1, SYCP2, SYK, SYNJ1, SYNPO2, SYT1, SYT2, SYT9, TAAR5, TAAR6, TAB3, TACO1, TAF1, TAF1L, TAF6, TAF6L, TAF7, TAF9, TAFA3, TAGAP, TAOK1, TARDBP, TAS2R7, TBC1D21, TBC1D22A, TBC1D7, TBCE, TBL1XR1, TBR1, TBX1, TBX18, TBX3, TBX5, TCEA1, TCERG1, TCF7, TCF7L1, TCIM, TCTN3, TDRD3, TDRD6, TEK, TELO2, TENM4, TENT2, TENT4A, TESC, TF, TFAP2B, TFDP2, TFPT, TGFB1, TGFB2, TGFBR1, TGFBR2, TGFBR3, THADA, THBS4, THG1L, THOC1, THOC7, THUMPD3, TIAM1, TIMP2, TIPE3, TLE5, TLK2, TLR4, TLR7, TLR9, TMC2, TMED2, TMEM102, TMEM106B, TMEM115, TMEM126B, TMEM184A, TMEM95, TMIGD2, TNF, TNFAIP3, TNFRSF13C, TNFRSF1B, TNFSF11, TNFSF14, TNFSF18, TNFSF4, TNP1, TNR, TNRC6B, TOMM34, TOPBP1, TOR1B, TP53, TP63, TPD52L1, TPM1, TPM2, TPO, TPRN, TPST1, TPX2, TRAF6, TRAPPC10, TREM2, TRIB3, TRIM21, TRIM28, TRIM3, TRIM32, TRIM38, TRIM39, TRIM54, TRIM55, TRIM6, TRIM62, TRIM68, TRIML2, TRIR, TRNP1, TRPC3, TRPM2, TRPM7, TRPV4, TRRAP, TSHB, TSKU, TSPO, TSPYL1, TTC21B, TTC8, TTL, TTLL8, TTLL9, TTN, TTYH1, TUBA3C, TUBA4B, TUBB4A, TUBG1, TUBGCP4, TUT4, TWF1, TWF2, TWIST1, TXN, TXN2, TXNL4A, TXNL4B, TYK2, TYMS, UBA1, UBA52, UBAC2, UBASH3A, UBB, UBE2E3, UBE2J1, UBE2V1, UBE2V2, UBP1, UBQLN2, UBR3, UCHL1, UFC1, UFL1, UFM1, UGCG, UGDH, UGT1A1, UGT2B15, UGT2B4, UIMC1, ULK1, UNC5A, UNG, UQCRQ, USF1, USH1G, USP11, USP15, USP16, USP17L7, USP19, USP25, USP28, USP36, USP40, USP51, UTY, VAMP2, VAMP3, VAMP7, VANGL2, VASP, VAV2, VAX1, VBP1, VDAC3, VEGFA, VHL, VIL1, VIM, VMP1, VPS18, VPS4A, VPS4B, VSTM4, VTI1B, VWF, WASF2, WDR5, WEE2, WFDC13, WFS1, WNK4, WNT1, WNT10A, WNT11, WNT16, WNT3A, WNT4, WNT5A, WRAP73, WRNIP1, WT1, WWC1, WWP1, WWTR1, XCL1, XDH, XIAP, XKR6, XKR8, XRCC3, XRCC6, XRN1, YAP1, YBX1, YTHDF2, YWHAQ, ZBP1, ZBTB1, ZBTB46, ZBTB7A, ZBTB7B, ZC3H12A, ZC3H12B, ZDHHC17, ZDHHC18, ZDHHC21, ZFAND2A, ZFP36, ZFYVE27, ZFYVE9, ZIC1, ZMAT2, ZNF148, ZNF423, ZNF451, ZNF540, ZNF580, ZNF622, ZNF76, ZNF830, ZNHIT1, ZSCAN4, ZW10, ZYX
